Paper: PMC6035145
Gene lists read by software from the paper's tables and supplementary files (Rummagene). Names were converted to human gene symbols, whatever the organism studied; row order is not kept.

Column: 41375_2018_Article_35.nxml--Parameters
Genes (9): RUNX1, IDH1, DNMT3A, NPM1, FLT3, IDH2, TP53, CEBPA, NRAS
